Paper: PMC7284022
Gene lists read by software from the paper's tables and supplementary files (Rummagene). Names were converted to human gene symbols, whatever the organism studied; row order is not kept.

Column: MGG3-8-e1200.nxml--Differentially_expressed_genes
Caption: PPI network of 57 DEGs was constructed in STRING (Figure **3**)  Functional roles of 12 key genes with degree ≥10ECT2WDHD1TYMSFANCICXCL8MCM2HELLSDTLCEP55CDK1AURKATOP2A
Genes (7): AURKA, IFI44L, INHBA, MCM2, NEK2, STAT1, TYMS

Column: MGG3-8-e1200.nxml--Unnamed_1
Caption: PPI network of 57 DEGs was constructed in STRING (Figure **3**)  Functional roles of 12 key genes with degree ≥10ECT2WDHD1TYMSFANCICXCL8MCM2HELLSDTLCEP55CDK1AURKATOP2A
Genes (7): CXCL8, ECT2, FN1, GINS1, ISG15, NUP62CL, WDHD1

Column: MGG3-8-e1200.nxml--Unnamed_2
Caption: PPI network of 57 DEGs was constructed in STRING (Figure **3**)  Functional roles of 12 key genes with degree ≥10ECT2WDHD1TYMSFANCICXCL8MCM2HELLSDTLCEP55CDK1AURKATOP2A
Genes (6): CDKN2A, DTL, ENO2, FANCI, HELLS, TOP2A

Column: MGG3-8-e1200.nxml--Unnamed_3
Caption: PPI network of 57 DEGs was constructed in STRING (Figure **3**)  Functional roles of 12 key genes with degree ≥10ECT2WDHD1TYMSFANCICXCL8MCM2HELLSDTLCEP55CDK1AURKATOP2A
Genes (6): CDK1, CEP55, HOXC6, MMP12, SPP1, SYCP2

Column: MGG3-8-e1200.nxml--Unnamed_4
Caption: PPI network of 57 DEGs was constructed in STRING (Figure **3**)  Functional roles of 12 key genes with degree ≥10ECT2WDHD1TYMSFANCICXCL8MCM2HELLSDTLCEP55CDK1AURKATOP2A
Genes (8): CRCT1, CRNN, CWH43, CXCL14, DSC2, DSG1, GREB1, KRT13

Column: MGG3-8-e1200.nxml--Unnamed_5
Caption: PPI network of 57 DEGs was constructed in STRING (Figure **3**)  Functional roles of 12 key genes with degree ≥10ECT2WDHD1TYMSFANCICXCL8MCM2HELLSDTLCEP55CDK1AURKATOP2A
Genes (8): BBOX1, CRISP3, EDN3, ENDOU, GLTP, HOPX, KRT2, UPK1A

Column: MGG3-8-e1200.nxml--Unnamed_6
Caption: PPI network of 57 DEGs was constructed in STRING (Figure **3**)  Functional roles of 12 key genes with degree ≥10ECT2WDHD1TYMSFANCICXCL8MCM2HELLSDTLCEP55CDK1AURKATOP2A
Genes (7): CLIC3, EREG, IL1R2, IVL, KLK11, KRT4, THSD4

Column: MGG3-8-e1200.nxml--Unnamed_7
Caption: PPI network of 57 DEGs was constructed in STRING (Figure **3**)  Functional roles of 12 key genes with degree ≥10ECT2WDHD1TYMSFANCICXCL8MCM2HELLSDTLCEP55CDK1AURKATOP2A
Genes (7): ALOX12, ESR1, MAL, PDGFD, PPP1R3C, SOSTDC1, SPINK5

Column: MGG3-8-e1200.nxml--Gene_symbol
Caption: PPI network of 57 DEGs was constructed in STRING (Figure **3**)  Functional roles of 12 key genes with degree ≥10ECT2WDHD1TYMSFANCICXCL8MCM2HELLSDTLCEP55CDK1AURKATOP2A
Genes (12): AURKA, CDK1, CEP55, CXCL8, DTL, ECT2, FANCI, HELLS, MCM2, TOP2A, TYMS, WDHD1
